Paper: PMC10680889
Gene lists read by software from the paper's tables and supplementary files (Rummagene). Names were converted to human gene symbols, whatever the organism studied; row order is not kept.

Column: media-2.xlsx-CO455_amplicon-Unnamed_8
Caption: common mutations in UBTF-TD AML, and mutations specific to cases presented in this manuscript (**Supplemental Table 2**)
Genes (87): ACP4, ADAM12, APOB, ARL15, ASXL1, B4GALNT4, BCL11A, C1QTNF4, CBX5, CCND3, CD1E, CEP295, CFAP100, CHEK2, CREB5, CTNND2, CUBN, DCAF11, DLGAP2, DNAI3, DNMT3A, DYRK1A, ENSA, ETV5, FANCF, FLT3, GATA2, GNG2, GTF2F2, HDAC2, HDAC4, HNRNPA0, HUNK, IDH1, IDH2, ISM1, JAK2, KIT, KRAS, LAMA4, LDLR, LPA, MED13L, MMP15, MUSK, NALCN, NBEAL2, NF1, NHSL1, NPM1, NR2F2, NRAS, OBSCN, OR7D2, PCBP1, PIK3R2, PRMT2IP, PTPN11, RASAL2, RELL2, RFWD3, RRBP1, RUNX1, RYR2, SDR42E1, SETD2, SHISA9, SLC2A14, SLC35D1, SLC35G5, SLC38A10, SLC7A2, SLC9A5, SMARCA1, SPEF2, SPRY3, ST8SIA4, TFCP2L1, TMPRSS13, TP53, TRIM33, UBA1, UBTF, WDR17, WT1, XIRP1, ZZEF1

Column: media-5.xlsx-Sheet1-Unnamed_1
Caption: described (4). We also collected mutation calls with DNA data from referenced publication in **Supplemental Table 5**
Genes (28): BCOR, CBL, CCND3, CEBPA, CHEK2, CSF3R, FLT3, GATA2, HNRNPK, IDH1, IDH2, KRAS, LZTR1, MGA, MYC, NF1, NRAS, NTRK1, PTPN11, RB1, RIT1, RUNX1, SETD2, STAT5B, TET2, U2AF1, WT1, ZFP36L2

Column: media-3.xlsx-Sheet1-Unnamed_8
Caption: in NRAS (p.G12D), FLT3 (p.V592D), and WT1 (p.359fs), suggesting UBTF-TD as an initiating event (**Supplemental Table 3**)
Genes (14): CEP295, CFAP100, CREB5, DNAI3, ENSA, FLT3, LDLR, MUSK, NALCN, NRAS, RASAL2, RFWD3, WT1, ZZEF1
